Paper: PMC8233423
Gene lists read by software from the paper's tables and supplementary files (Rummagene). Names were converted to human gene symbols, whatever the organism studied; row order is not kept.

Column: 41419_2021_3926_MOESM9_ESM.xlsx-Supplementary_Table_5-Supplementary_Table_5_SNPs_used_to_generate_the_polygenic_risk_score_for_AD
Caption: the PARP1 SNP rs3219134 (VAR01) confers a significantly higher risk of AD (OR 1.42; 9**5**)  Supplementary Table 5
Genes (35): ABCA7, ABI3, ACE, ADAM10, ADAMTS4, ALPK2, APH1B, APOE, BIN1, CASS4, CD2AP, CD33, CLNK, CLU, CNTNAP2, CR1, ECHDC3, EPHA1, FERMT2, HESX1, HLA-DRB1, HS3ST1, INPP5D, KAT8, MEF2C, MS4A2, MS4A6A, NME8, PICALM, PTK2B, SCIMP, SLC24A4, SORL1, TREM2, ZCWPW1
